Source: Rummagene, which extracts columns of genes from supplementary tables. Genes are given as human symbols even where the study used another organism, and not in the table's order.

Genes (8): ALKBH3, ALKBH5, DKC1, FTO, NSUN2, TET1, TRDMT1, WTAP
Column: v1.xml-Table_3-Gene

Paper: PMC5997407
